Paper: PMC6889491
Gene lists read by software from the paper's tables and supplementary files (Rummagene). Names were converted to human gene symbols, whatever the organism studied; row order is not kept.

Column: 41416_2019_546_MOESM1_ESM.docx-3-Cell_cycle_genes
Caption: between the vemurafenib monotherapy pooled cohort and the cobimetinib plus vemurafenib pooled cohort (Table **S1**)  Supplemental Tables and Figures
Genes (19): BRCA1, BRIP1, CCNB1, CCNE1, FH, KDM4A, MAP2K2, MTCH1, MYC, NF2, PRKDC, PTK2, RPTOR, SMARCA4, SNAI2, SOX4, SRSF2, WDR5, ZNF703

Column: 41416_2019_546_MOESM1_ESM.docx-3-Immune_signature_genes
Caption: between the vemurafenib monotherapy pooled cohort and the cobimetinib plus vemurafenib pooled cohort (Table **S1**)  Supplemental Tables and Figures
Genes (23): CCL5, CCND2, CCR5, CD247, CD3E, CD4, CD86, CD8A, GZMA, HAVCR2, IKZF1, KIR3DL1, KLRK1, LAG3, LGALS9, MYD88, PDCD1LG2, PIK3R5, PTGER4, PTPRC, TBX21, TIGIT, TNFRSF9
